Paper: PMC6528615
Source: Rummagene, which extracts columns of genes from supplementary tables. Genes are given as human symbols even where the study used another organism, and not in the table's order.

Column: MBO3-8-e00735.nxml--Unnamed_0
Caption: genome of strain Marseille‐P4678T and other available genomes of the phylogenetically closest species (Table **3**)  Genome comparison between strain Marseille‐P4678T and closely related species using GGDC and formula 2 (dDDH estimates based on identities over HSP length), upper right. The inherent uncertainty in assigning dDDH values from intergenomic distances is presented in the form of confidence intervalsAAPAPCHSFMPMMM
Genes (5): FMOD, MAP3K14, PC, PRB1, TEAD1
